Gene lists read by software from the paper's tables and supplementary files (Rummagene). Names were converted to human gene symbols, whatever the organism studied; row order is not kept.

Genes (17): ACOX1 ATG13 ATG3 ATG5 ATP5MG ATP5PD ATP5PO CS NDUFA8 NDUFS2 NDUFV1 PIK3C3 PRB1 RAB7A RB1CC1 UQCRC2 VTI1B
Column: mbio.01243-25-s0001.pdf-20-Gene_name

Paper: PMC12421882
